Paper: PMC11558008
Source: Rummagene, which extracts columns of genes from supplementary tables. Genes are given as human symbols even where the study used another organism, and not in the table's order.

Column: 41467_2024_Article_54052.nxml-Table_1-Unnamed_5
Genes (9): SUCLG1 DOCK3 EYS NUBPL PLA2G4A ZNF33A TSHZ3 ZFP64 NBAS

Column: 41467_2024_54052_MOESM3_ESM.xlsx-S_Data_12-Unnamed_5
Genes (114): ETV7 FER1L6 CDH6 DPP10 TMED3 EML4 EYS SPTSSB MAF TNC SAMD3 PLCH1 ATXN2 COMMD10 DPP6 TOR3A CCDC85A RMDN2 CDK14 ULK4 NBAS KCNJ3 PLA2G4A ERCC4 RGS22 CLEC14A SACK1B TNN RBM33 CPD GABRA2 HACE1 ZNF184 RASSF10 HTR1D SLC8A1 MYO5B N4BP1 COBL CLVS1 SDK1 CFAP54 GPR158 TSHZ3 ZFP64 RBFOX1 DLG2 HEMK2 PHACTR2 NUBPL GRXCR1 HS3ST5 ARAP2 MYO3A NDST4 DMXL2 LARP1B ZNF32 RALYL SI EPM2A KHDRBS2 EGR2 SYTL2 AMTN CHCHD3 ELL2 AGBL4 NRG3 DOCK3 NARS2 SUCLG1 KIF16B BST1 CFAP70 FGL1 CLEC3A SFSWAP EPHA5 ARL4A KCNIP4 RGMB SORCS3 TAFA4 KANK1 LEPR TBC1D22A SYN2 CSMD1 GALNT13 SPAST ZNF33A GPC5 UNC5D MCC GARIN2 GOLGA4 MSRA ADK ARPC2 DTD1 KIF18A AGO4 SLC24A3 ZNF33B ACO1 NSUN3 FUT8 PRUNE2 EIF3E CTSV WARS2 PRR20A FBXO33
